Paper: PMC7815817
Gene lists read by software from the paper's tables and supplementary files (Rummagene). Names were converted to human gene symbols, whatever the organism studied; row order is not kept.

Column: 41598_2020_80226_MOESM2_ESM.xlsx-final-Supplementary_Table_S1_Log2_fold_change_and_p-values_for_comparisons_between_groups_of_patients
Caption: among the transcripts down-regulated in HPV positive samples (Fig. 1B, Table 2, Supplementary Table **S1**)  Supplementary Table 1
Genes (313): A2M ADAM12 ADM AKT1 ALDOA ALDOC ANGPTL4 ANLN APC API5 APOE APOL6 AREG ARID1A ATF3 B2M BAD BAX BBC3 BBS1 BCL2L1 BIRC5 BMP2 BNIP3 BNIP3L BRD3 BRD4 C1QA C1QB CASP1 CCL18 CCL19 CCL2 CCL21 CCL4 CCL5 CCNB1 CCND1 CCND2 CD14 CD163 CD27 CD276 CD40 CD44 CD47 CD68 CD70 CD74 CD79A CDC20 CDH1 CDH11 CDK2 CDK6 CDKN1A CDKN2A CDKN2B CEBPB CENPF CEP55 CGAS CHUK COL17A1 COL4A5 COL5A1 COL6A3 COXFA4L2 CRABP2 CSF1 CSF2RB CTNNB1 CTSS CX3CL1 CXCL1 CXCL10 CXCL13 CXCL14 CXCL2 CXCL5 CXCL6 CXCL8 CXCL9 CXCR4 CYBB DDB2 DLL1 DNMT1 DTX3L DUSP1 DUSP5 EGFR EGR1 EIF2AK2 EIF4EBP1 ENO1 EPCAM ERBB2 ERO1A EZH2 FADD FANCA FCGR2A FCGRT FGFR1 FLNB FOSL1 FPR3 FYN GBP1 GBP2 GBP4 GIMAP4 GLS GLUD1 GLUL GOT1 GOT2 H2AX HCK HELLS HERC6 HES1 HIF1A HK1 HK2 HMGA1 HRAS ICAM1 IDO1 IER3 IFI16 IFI27 IFI35 IFI6 IFIH1 IFIT1 IFIT2 IFIT3 IFITM1 IFITM2 IFNGR1 IFNGR2 IGF2R IL1A IL1B IL1R2 IL1RN IL24 IL2RB IL2RG IL32 IL6 IL7R INHBA IRF1 IRF3 IRF4 IRF7 IRF9 ISG15 ITGA2 ITGA4 ITGA6 ITGAV ITGAX ITGB2 ITGB8 ITPK1 JAG1 JAK1 JAK2 JAK3 KAT2B KRAS LAMB3 LAMC2 LDHA LDHB LGALS9 LTB LTBP1 LYZ MAGEA4 MAP3K7 MELK MET MFGE8 MGMT MKI67 MMP1 MMP7 MMP9 MTOR MX1 MYC MYD88 NBN NECTIN1 NECTIN2 NFIL3 NFKB1 NFKB2 NFKBIA NGFR NKG7 NLRC5 NOTCH1 NOTCH2 NRAS OAS1 OAS2 OAS3 OASL PALMD PARP12 PARP4 PARP9 PC PDGFA PDGFRB PDK1 PDZK1IP1 PECAM1 PFKFB3 PFKM PIAS4 PIK3CA PIK3R2 PKM PLOD2 PSMB10 PSMB5 PSMB8 PSMB9 PTGS2 PTPN11 PVR RB1 RBL2 RELA RELB RPL23 RPL7A RRM2 RSAD2 RUNX3 S100A12 S100A8 S100A9 SAMD9 SBNO2 SERPINB5 SERPINH1 SFXN1 SGK1 SIRPA SLC16A1 SLC1A5 SLC2A1 SLC7A5 SMAD5 SMAP1 SOCS1 SOX2 SPIB SPP1 SREBF1 SRP54 STAT1 STAT2 STAT3 STING1 SYK TAP1 TAP2 TAPBP TAPBPL TCF3 TGFB1 TGFB3 TGFBR1 THBD THBS1 THY1 TLR8 TNF TNFAIP3 TNFRSF10B TNFRSF14 TNFRSF1A TNFRSF1B TNFRSF25 TNFSF10 TP53 TPI1 TPM1 TRAF1 TWF1 TYMP TYMS UBA7 UBE2C VCAM1 VCAN VEGFA VEGFB VSIR WNT10A WNT2B WNT5A WNT7B ZC3H12A

Column: 41598_2020_Article_80226.nxml--Transcript
Caption: above. Although surviving patients were clearly enriched in cluster 1, and underrepresented in cluster **3**  Transcripts with > twofold and/or significant† differences in expression between the NED and DOD group in HPV negative HPSCCHigher in NEDHLA-DQA1S100A12PDZK1IP1CDKN2BS100A9S100A8HLA-ACXCL10CCL5HLA.DQB1SAMD9IFI6EGR1DUSP1PARP9CASP1DTX3LLower in NEDFANCAPCEPCAMWNT2BCCL21SPP1
Genes (22): CASP1 CCL21 CCL5 CDKN2B CXCL10 DTX3L DUSP1 EGR1 EPCAM FANCA HLA-A HLA-DQA1 IFI6 PARP9 PC PDZK1IP1 S100A12 S100A8 S100A9 SAMD9 SPP1 WNT2B

Column: 41598_2020_80226_MOESM3_ESM.xlsx-Sheet1-Supplementary_Table_S2_Transcripts_with_2_fold_difference_and_significant_p_0_05_1_difference_in_expression_between_HPV-negative_clusters_1_and_3
Caption: other, a large number of genes were found to be differentially expressed (Supplementary Fig. **S2**)  Supplementary Table 2
Genes (68): APOL6 B2M C1QA C1QB CASP1 CCL4 CCL5 CD14 CD163 CD27 CD68 CD74 CGAS CSF1 CSF2RB CTSS CXCL10 CXCL13 CXCL9 CYBB DTX3L FCGR2A FPR3 GBP1 GBP2 GBP4 GIMAP4 HERC6 IDO1 IFI35 IFI6 IFIH1 IFIT1 IFIT3 IL2RB IL2RG IL32 IRF1 IRF7 IRF9 ITGB2 JAK2 LGALS9 MET MX1 NKG7 NLRC5 OAS1 OAS2 OAS3 OASL PARP9 PSMB10 PSMB8 PSMB9 RSAD2 RUNX3 STAT1 STAT2 STING1 TAP1 TAPBP TAPBPL TNF TNFRSF14 TNFRSF1B UBA7 VSIR
